Source: Rummagene, which extracts columns of genes from supplementary tables. Genes are given as human symbols even where the study used another organism, and not in the table's order.

Genes (10): KDR, MET, FLT1, LCK, KIT, RET, FGFR1, BRAF, SRC, RAF1
Column: v1.xml-Table_1-Kinase

Paper: PMC3001191
